Source: Rummagene, which extracts columns of genes from supplementary tables. Genes are given as human symbols even where the study used another organism, and not in the table's order.

Genes (200): ABL1, AFDN, AFF1, AFF4, AKT1, ANPEP, ARID1A, ARID2, ASXL1, ASXL2, ATM, ATR, ATRX, BAX, BBC3, BCL11A, BCL11B, BCL2, BCL2L1, BCL9, BCOR, BCR, BMF, BRAF, BTK, CBFA2T3, CBFB, CBL, CCND1, CCND2, CD14, CD19, CD33, CD34, CD3D, CD3E, CD7, CD79A, CD79B, CDK4, CDK6, CDKN1A, CDKN1B, CDKN2A, CDKN2B, CEBPA, CHD4, CHEK2, CITED2, CREBBP, CSF3R, CTCF, DAXX, DDX41, DEK, DNMT1, DNMT3A, DNMT3B, DOT1L, DUSP6, E2F1, E2F2, E2F3, EHMT1, EHMT2, ELL, EP300, ETV6, EZH2, FBXW7, FCGR1A, FLT3, FOS, FUT4, GATA1, GATA2, GATA3, HELLS, HNRNPK, HOXA10, HOXA11, HOXA5, HOXA7, HOXA9, HOXB3, HOXB4, HOXB6, HOXD13, ID3, IDH1, IDH2, IL3RA, IL7R, JAK1, JAK2, JARID2, JUN, KAT2A, KDM1A, KDM4A, KDM4C, KDM5A, KDM5B, KDM5C, KDM6A, KIT, KMT2A, KMT2B, KMT2C, KMT2D, KRAS, LMO2, LYN, MAP2K1, MAPK1, MAPK14, MAPK9, MBD3, MCL1, MECOM, MEF2C, MEF2D, MEIS1, MEN1, MLLT1, MLLT10, MLLT3, MLLT6, MME, MPL, MPO, MS4A1, MTA1, MYB, MYC, NANOG, NFKB1, NFKB2, NOTCH1, NPM1, NRAS, NSD1, NSD2, NSD3, NUP214, NUP98, PBX1, PBX2, PBX3, PHF6, PIK3CA, PIM1, PIM2, PML, PRDM16, PRMT1, PTEN, PTPN11, RAD21, RAF1, RARA, RASGRP1, RB1, RBM10, RELA, RUNX1, RUNX1T1, RUNX3, SET, SF3B1, SHOX2, SMARCA4, SMARCB1, SMARCC1, SMC1A, SMC3, SOS1, SOX11, SOX4, SRSF2, STAG2, STAT3, STAT5B, SUZ12, SYK, TAF1, TAL1, TAL2, TCF12, TCF3, TERT, TET1, TET2, TNFAIP3, TP53, TRAF6, U2AF1, WT1, ZNF384, ZRSR2
Column: mmc3.xlsx-Major_Cancers_4GPT-Unnamed_2

Genes (199): ABL1, AFDN, AKT1, AKT2, AKT3, ANPEP, ARID1A, ARID1B, ASXL1, ATF2, BAD, BAK1, BAX, BCL11A, BCL2, BCL6, BID, BIRC5, BTK, CALR, CASP3, CASP8, CASP9, CBFA2T3, CBFB, CBL, CCND1, CCND2, CCND3, CD14, CD19, CD2, CD22, CD33, CD34, CD3E, CD5, CD68, CD7, CD79A, CDK2, CDK4, CDK6, CDKN2A, CDKN2B, CEBPA, CEBPD, CEBPE, CEBPG, CHD4, CREBBP, CRKL, CRLF2, CSF3R, DNMT3A, DNTT, E2F2, E2F3, E2F4, E2F5, EBF1, EIF4E, ELK1, EP300, ETNK1, ETV6, ETV7, FAS, FASLG, FBXW7, FGR, FLI1, FLT3, FOS, FOXO3, FUT4, FYN, GATA1, GATA2, GFI1, GFI1B, GRB2, HOXA10, HOXA7, HOXA9, HOXB4, IDH1, IDH2, IKZF1, IKZF2, IL7R, IRAK4, IRF4, IRF5, IRF7, IRF8, ITGAM, ITK, JAK1, JAK2, JAK3, JUN, KIT, KMT2A, KMT2C, KMT2E, KRAS, LAT, LCK, LMO1, LMO2, LMO3, LYL1, LYN, MAP2K1, MAPK1, MAPK14, MAPK3, MCL1, MDM2, MDM4, MECOM, MEIS1, MERTK, MLLT10, MLLT3, MME, MPL, MPO, MS4A1, MTOR, MYB, MYC, MYD88, NCAM1, NFKB1, NOTCH1, NOTCH2, NPM1, NRAS, PAX5, PBX1, PDGFRA, PDGFRB, PIK3CA, PIK3CD, PLCG1, PML, PRDM1, PRDM16, PTEN, PTPN11, RAG1, RAG2, RARA, RASGRP1, RB1, RELA, RPS6KB1, RUNX1, RUNX1T1, RUNX2, RUNX3, SETD2, SF3B1, SMAD2, SMAD3, SMAD4, SMAD7, SMC1A, SOCS1, SOCS3, SOS1, SOS2, SPI1, SRSF2, STAG1, STAT1, STAT2, STAT3, STAT4, STAT5A, STAT5B, STAT6, SYK, TAL1, TCF12, TCF3, TET2, TP53, TYRO3, U2AF1, VAV1, VAV2, VAV3, VPREB1, WT1, XIAP, ZRSR2
Column: mmc3.xlsx-Major_Cancers_4GPT-Unnamed_3

Genes (215): ABCC1, ABL1, ACACA, ACSL1, ACTB, ADAM17, AGR2, AHNAK, AKT1, ANP32E, APOBEC3B, AQP1, AR, ATM, AURKA, AURKB, AURKC, BAD, BAG1, BAX, BCL2, BIRC5, BMP4, BRCA1, BRCA2, BTLA, BUB1, CA12, CASP3, CAV1, CAV2, CCN6, CCNB1, CCND1, CCND2, CCNE1, CCNE2, CD24, CD274, CD276, CD28, CD4, CD40, CD44, CD46, CD80, CD86, CD8A, CDC20, CDC25A, CDC42, CDC6, CDH1, CDK4, CDKN1B, CHEK1, CHEK2, CKS1B, CLDN7, CSF1R, CTLA4, CXCL8, CXCR4, CYP19A1, CYP2D6, DNMT1, DNMT3B, DUSP4, EGFR, EIF4E, EMSY, ERBB2, ERBB3, ERCC1, ERLIN2, ESR1, EZH2, FGFR1, FGFR2, FGFR4, FLT1, FOS, FOXA1, FOXP1, FOXP3, GABRP, GATA1, GATA3, GLI1, GRB7, GREB1, GSK3B, GSTM1, GZMB, HAVCR2, HDAC1, HDAC2, HERC5, HGF, HPSE, HSP90AA1, HSPB1, ICAM1, ICOS, IDO1, IDO2, IGF1, IGF1R, IL1B, IL6, ILK, JUN, KEAP1, KIT, KLK5, KRAS, KRT18, KRT5, LAG3, LIF, LRP1, MAPK1, MAPK3, MAPT, MCL1, MDM2, MET, MKI67, MLPH, MMP2, MMP9, MSH2, MTOR, MUC1, MYB, MYBL2, MYC, NCOA3, NCOR1, NF1, NFE2L2, NFKBIA, NOTCH1, NOX4, NPPB, NQO1, NR3C1, NRF1, NT5E, OTUB1, PALB2, PARP1, PAX2, PAX8, PDCD1LG2, PDGFRA, PDGFRB, PDPK1, PGR, PIK3CA, PIM1, PLK1, PPM1D, PRF1, PTEN, PTPRC, RAB27B, RAC1, RAD50, RAD51, RB1, RFC4, RFC5, RHOA, RPLP0, RPS27A, RPS6, RPS6KB1, RUNX1, S100A4, S100A7, S100A8, SERPINE1, SFN, SLAMF1, SLC39A6, SNAI2, SOX9, SPARC, STAT1, STAT3, STK11, SYK, TFF1, TGFB1, TGFB2, TGFBR2, TIMD4, TNFRSF4, TNFRSF8, TNFSF18, TNFSF4, TOP2A, TP53, TUBB3, TWIST1, TYMS, TYRP1, UBE2C, UBE2T, UMPS, VEGFA, VEGFC, VIM, XIAP
Column: mmc3.xlsx-Major_Cancers_4GPT-Unnamed_4

Genes (200): AKT1, AKT2, ALDH1A1, ANGPT1, ANGPT2, APC, ATM, AURKA, AURKB, AXIN1, BAK1, BARD1, BAX, BCL2, BID, BIRC5, BMI1, BRAF, BRCA1, BRCA2, BRIP1, BST2, BUB1, CASP3, CASP8, CASP9, CCL2, CCL5, CCNA2, CCNB1, CCND1, CCND2, CCND3, CCNE1, CCNE2, CCR5, CCR7, CD19, CD1A, CD1C, CD24, CD274, CD3D, CD3E, CD4, CD44, CD47, CD68, CD79A, CD8A, CDC20, CDH1, CDH2, CDK1, CDK2, CDK4, CDK6, CDKN1A, CDKN2A, CHEK2, CTLA4, CTNNB1, CXCL10, CXCL11, CXCL12, CXCL8, CXCL9, CXCR4, DKK1, EGFR, EGLN1, EIF4EBP1, EPCAM, ERBB2, ERBB3, ERBB4, ESR1, FANCA, FANCD2, FAS, FASLG, FGF1, FGF2, FGFR1, FGFR2, FGFR3, FN1, FOS, FOXA1, FOXP3, FZD1, GATA3, GRB7, HAVCR2, HGF, HIF1A, HLA-A, HLA-B, HLA-C, HLA-DRB1, HRAS, ICAM1, IDO1, IGF1R, IGF2R, IKBKB, IKBKE, IL10, IL6, IL6R, ITGA5, ITGB1, JUN, KDR, KRAS, LAG3, LGR5, LRP5, LRP6, MAP2K1, MAP2K2, MAPK1, MAPK3, MDM2, MET, MKI67, MMP14, MMP2, MMP7, MMP9, MTOR, MUC1, MYC, NANOG, NFKB1, NRAS, NRG1, NRG2, PARP1, PDCD1, PDGFA, PDGFB, PDGFC, PDGFD, PDGFRB, PGR, PIK3CA, PLK1, POU5F1, PROM1, PTEN, RAD50, RAD51, RELA, RICTOR, RPS6KB1, RPTOR, SELE, SELP, SFRP1, SHC1, SMAD2, SMAD3, SMAD4, SMAD7, SNAI1, SNAI2, SOS1, SOX2, STAT3, STAT5A, STAT5B, TAP1, TAP2, TEK, TGFB1, TGFB2, TGFBR1, TGFBR2, TIMP1, TIMP2, TNF, TNFRSF1A, TNFRSF1B, TOP2A, TP53, TP63, TWIST1, VCAM1, VEGFA, VEGFB, VEGFC, VIM, WNT1, WNT3A, XIAP, XRCC1, XRCC3, ZEB1, ZEB2
Column: mmc3.xlsx-Major_Cancers_4GPT-Unnamed_6

Genes (199): ACKR3, AKT1, ALDH1A1, APAF1, APC, AR, ARG1, ATM, ATR, AURKA, AURKB, BAD, BAK1, BAX, BCL2, BID, BIRC2, BIRC3, BIRC5, BMI1, BRCA1, BRCA2, BRIP1, BUB1, CASP3, CASP7, CASP8, CASP9, CCL2, CCL5, CCND1, CCND2, CCND3, CCNE1, CCNE2, CCR7, CD19, CD274, CD3E, CD4, CD44, CD8A, CDC20, CDC6, CDCA8, CDH1, CDH2, CDK4, CDK6, CDKN1A, CDKN1B, CDKN2B, CDT1, CENPA, CENPF, CEP55, CHEK1, CHEK2, CTLA4, CTNNB1, CXCL1, CXCL12, CXCL2, CXCL8, CXCR4, DKK1, DLL1, DLL4, DNMT1, E2F1, EGFR, EN1, ERBB2, ESR1, EXO1, EZH2, FAS, FASLG, FEN1, FGF2, FGFR1, FGFR2, FGFR4, FOS, FOXA1, FOXC1, FOXM1, FOXP3, GATA3, GMNN, HDAC1, HIF1A, IDO1, IGF1R, IGF2R, IGFBP3, IGFBP5, IKBKB, IKBKG, IL6, ITGA6, ITGB1, ITGB3, JAG1, JUN, KIF11, KIF20A, KIF2C, KLF4, KRT14, KRT17, KRT18, KRT19, KRT5, KRT6A, KRT8, LAG3, LIG1, LRP6, MAPK1, MAPK3, MCM2, MCM3, MCM4, MCM5, MCM6, MCM7, MET, MKI67, MMP1, MMP2, MMP3, MMP7, MMP9, MRE11, MS4A1, MUC1, MYC, NANOG, NBN, NDC80, NEK2, NFKB1, NFKBIA, NOTCH1, NOTCH2, NOTCH3, ORC1, PARP1, PARP2, PCNA, PDCD1, PDGFRB, PGR, PLK1, POLA1, PRC1, PROM1, PTEN, RAD50, RAD51, RB1, RELA, RPA1, RPA2, RRM2, SERPINE1, SFRP1, SFRP2, SFRP4, SFRP5, SMAD2, SMAD3, SMAD4, SNAI1, SNAI2, SOX2, SRC, STAT3, TGFBR1, TGFBR2, TIGIT, TIMP1, TIMP2, TOP2A, TP53, TPX2, TTK, TWIST1, TYMS, UBE2C, VEGFA, VEGFC, VIM, WNT1, WNT3A, WNT5A, XIAP, XRCC1
Column: mmc3.xlsx-Major_Cancers_4GPT-Unnamed_7

Genes (210): ABL1, ACVR2A, ADAM17, AGER, AKT1, ALK, APC, AR, ARID1A, ATM, ATR, AURKA, AURKB, AURKC, AXL, BAP1, BARD1, BBC3, BCL2, BCL2L1, BCL2L11, BCL6, BIRC2, BIRC3, BIRC5, BMI1, BRCA1, BRCA2, BRIP1, CASP8, CAV1, CAV2, CCNA1, CCNB1, CCNB2, CCND1, CCNE1, CD24, CD274, CD40, CD40LG, CD44, CDC20, CDH1, CDH2, CDK1, CDK2, CDK4, CDK6, CDKN1A, CDKN1B, CDKN2A, CEBPA, CHEK1, CHEK2, CREB1, CTCF, CTLA4, CTNNB1, CXCL12, CXCL8, CXCR4, DAPK1, DDIT3, DDR2, DLG2, DOCK1, E2F3, EGFR, EP300, EPCAM, ERBB2, ERBB3, ERBB4, ERCC2, ERG, ESR1, EZH2, FANCD2, FGF19, FGF3, FGF4, FGFR1, FGFR2, FGFR3, FGFR4, FLI1, FN1, FOS, FOXA1, FOXM1, FOXP3, GATA3, GLI1, GRB2, GSK3B, H2AX, HDAC1, HDAC2, HDAC3, HDAC6, HIF1A, HRAS, IDH1, IDH2, IGF1R, IGF2, IL10, IL6, JAK2, JUN, KDM6A, KIT, KRAS, LIN28A, LIN28B, MAP2K1, MAP2K2, MAPK1, MCL1, MDM2, MDM4, MET, MIB1, MKI67, MLH1, MMP14, MMP2, MMP9, MRE11, MSH2, MTOR, MYB, MYBL1, MYC, MYCN, NANOG, NCOA2, NCOR1, NCOR2, NF1, NFE2L2, NOS2, NOTCH1, NOXA1, NRP1, PAK1, PALB2, PARP1, PDCD1, PDGFB, PDGFRA, PDGFRB, PER1, PER2, PIK3CA, PLAU, PLAUR, PLK1, PMS2, POU5F1, PPARA, PPARG, PRKDC, PTCH1, PTEN, PTK2, PTTG1, RAD50, RAD51, RAD52, RB1, RET, RXRA, SHH, SMAD4, SMO, SNAI1, SNAI2, SOX2, SOX9, SPOP, SRC, STAT1, STAT3, SUFU, SYK, TERT, TGFB1, TGFBR2, TIMP1, TIMP3, TLR4, TP53, TP63, TSC1, TSC2, TWIST1, UBE2C, UBE2T, USH2A, VEGFA, VEGFB, VHL, VIM, WT1, WWTR1, XIAP, ZEB1, ZEB2
Column: mmc3.xlsx-Major_Cancers_4GPT-Unnamed_8

Genes (199): AKT1, ALDH1A1, APC, AR, ARID1A, ATM, ATR, AURKA, AURKB, AXIN1, BAK1, BAX, BCL2, BCL2L1, BCL2L11, BIRC5, BRAF, BRCA1, BRCA2, CCL2, CCL20, CCL22, CCL5, CCNB1, CCNB2, CCND1, CCND2, CCNE1, CCR7, CD274, CD44, CD46, CD47, CD55, CD59, CD68, CD8A, CDC20, CDH1, CDH3, CDK12, CDK4, CDK6, CDKN1A, CDKN1B, CDKN2A, CHEK2, CKS1B, COL1A1, COL1A2, COL3A1, COL4A1, CREBBP, CTLA4, CTNNB1, CXCL1, CXCL10, CXCL11, CXCL12, CXCL2, CXCL3, CXCL5, CXCL8, CXCL9, CXCR4, DNMT1, DNMT3A, EGFR, EP300, EPAS1, EPCAM, ERBB2, ERBB3, ERBB4, ESR1, FANCD2, FGFR1, FGFR2, FGFR3, FGFR4, FN1, FNDC1, FOXA1, FOXL2, FOXP3, GATA3, GLS, GSK3B, HIF1A, HRAS, IDH1, IDH2, IL10, IL1B, IL6, JAK1, JAK2, KDM6A, KEAP1, KIF11, KRAS, KRT13, KRT14, KRT15, KRT17, KRT20, KRT5, KRT6A, KRT6B, LAMA3, LAMB3, LAMC2, LATS1, MAP3K7, MAPK1, MAPK3, MAPK8, MCM2, MCM4, MDM2, MDM4, MMP1, MMP13, MMP2, MMP3, MMP9, MOB1A, MRE11, MTOR, MUC1, MUC16, MYC, NANOG, NF1, NFE2L2, NFKB1, NQO1, NRAS, PCNA, PDCD1, PDGFB, PDGFRB, PIK3CA, PLK1, POU5F1, PPARG, PRKCA, PRKCB, PTEN, RAD50, RAD51, RB1, RELA, RRM2, SERPINE1, SF3B1, SKP2, SLC16A3, SLC2A1, SLC7A5, SMAD2, SMAD3, SMAD4, SNAI1, SNAI2, SOX2, SOX4, SOX9, SPP1, STAG2, STAT1, STAT2, STAT3, STAT5A, TERT, TGFBR1, TGFBR2, TNF, TOP2A, TP53, TP63, TSC1, TWIST1, U2AF1, UBE2C, UBE2T, UHRF1, UPK1A, UPK2, UPK3A, USP7, VEGFA, VEGFB, VEGFC, VIM, XBP1, YAP1, ZEB1, ZEB2
Column: mmc3.xlsx-Major_Cancers_4GPT-Unnamed_10

Genes (199): AKT1, AKT2, AKT3, ALDH1A1, APAF1, APC, ARID1A, ATM, ATR, AURKA, AURKB, AXIN1, AXIN2, BAP1, BAX, BCL2, BCL2L1, BMI1, BRAF, BRCA1, BRCA2, BUB1, BUB1B, CASP3, CASP8, CASP9, CCNA2, CCNB1, CCNB2, CCND1, CCND2, CCNE1, CD44, CDC20, CDC25C, CDH1, CDH3, CDK2, CDK4, CDK6, CDKN2A, CHEK1, CHEK2, CREBBP, CTNNB1, CXCL1, CXCL2, CXCL8, CXCR4, DNMT1, DNMT3A, DNMT3B, DVL1, DVL2, DVL3, E2F3, EED, EGFR, ELF3, EP300, ERBB2, ERBB3, ERBB4, EZH2, FANCA, FANCD2, FANCE, FGFR1, FGFR2, FGFR3, FGFR4, FN1, FOXA1, FZD1, FZD2, FZD3, FZD4, FZD5, FZD6, FZD7, FZD8, GATA3, GSK3B, HDAC1, HDAC2, HDAC3, HRAS, IFNG, IL10, IL2, IL6, ITGAV, ITGB1, ITGB3, JAK1, JAK2, JAK3, KDM6A, KIT, KMT2A, KMT2C, KMT2D, KRAS, KRT20, KRT5, LATS1, LATS2, LEF1, MAD2L1, MAP2K1, MAP2K2, MAPK1, MAPK3, MCL1, MDM2, MET, MMP13, MMP2, MMP7, MMP9, MRE11, MTOR, MYC, MYCN, NANOG, NBN, NF2, NRAS, PDGFB, PDGFRA, PDGFRB, PDPK1, PIK3CA, PLAU, PLK1, PLK4, PORCN, POU5F1, PPARG, PRC1, PTEN, RAD51, RAD52, RASGRF1, RASGRP1, RASGRP2, RASGRP3, RASGRP4, RB1, RICTOR, RPTOR, RRM2, SERPINE1, SETD2, SGK1, SIRT1, SIRT2, SIRT3, SIRT6, SLC14A1, SMAD2, SMAD3, SMAD4, SNAI1, SNAI2, SOCS3, SOX2, STAG2, STAT3, STAT5A, STAT5B, SUZ12, TCF7L2, TERT, TGFBR2, TIMP1, TIMP2, TOP2A, TP53, TP73, TWIST1, UPK1A, UPK2, UPK3A, VEGFA, VEGFC, VIM, WEE1, WNT1, WNT2, WNT3A, WNT5A, WNT7B, WWTR1, XRCC2, XRCC3, YAP1, ZEB1, ZEB2
Column: mmc3.xlsx-Major_Cancers_4GPT-Unnamed_11

Genes (195): ABL1, ABL2, ACVR2A, ADHFE1, AGER, AGR2, AGR3, ALK, AMER1, ANKRD11, APC, ARID1A, ATM, AURKA, AXIN1, AXIN2, BAX, BCL2, BMPR1A, BRAF, BTG2, CA9, CASP8, CBX8, CCL2, CCL5, CCND1, CD274, CD44, CDC73, CDH1, CDKN1B, CDKN2A, CDX2, CEACAM5, CHD4, CHEK2, CRP, CTLA4, CTNNA1, CTNNB1, CUL1, CXCL12, CXCL8, CYLD, DCC, DDX5, DHH, DKK1, DKK2, DKK3, DKK4, DMD, DNMT3A, EGFR, EIF4E, EP300, EPCAM, ERBB2, ERBB3, ERBB4, ERCC1, ESR1, EZH2, FAP, FASN, FAT4, FBXW7, FGF2, FGFR1, FGFR3, FLT3, FOXM1, FRAT1, GAPDH, GATA3, GLI1, GNAQ, GPD1L, GRB2, GSK3B, HHIP, HMGA2, HNF4A, HRAS, IDH1, IFI16, IGF1R, IGF2, IHH, IKZF1, IL17D, IL23A, IL6, ILK, IRS1, JAG1, KDM6A, KLF5, KLRK1, KRAS, LDHA, LGR5, LOXL2, MACC1, MAD2L2, MAP2K4, MAPK1, MCL1, MDM2, MET, MGA, MGST1, MKI67, MLH1, MMP14, MMP2, MMP7, MMP9, MRE11, MSH2, MSH6, MUTYH, MYB, MYC, NANOG, NCOA3, NCOR2, NDRG1, NFKBIA, NOTCH1, NPM1, NRAS, NRG1, NTRK1, PAK1, PARD3, PDCD4, PDGFRA, PIK3CA, PKM, PLAG1, PMS2, POLD1, POLE, POU5F1, PTCH1, PTCH2, PTEN, PTGS2, PTPN12, RAD50, RAF1, RASGRP1, RB1, RET, RNF43, SATB2, SEMA4D, SFRP1, SFRP2, SFRP4, SHC1, SHH, SIRT1, SLC5A8, SMAD2, SMAD4, SMARCB1, SMO, SNAI1, SOX2, SOX9, SPARC, SPOP, SRC, STAT3, STK11, SYK, TCF7L2, TGFBR2, TIMP3, TLR4, TNF, TNS3, TP53, TWIST1, UGT1A1, VEGFA, WNT5A, WT1, WWTR1, XIAP, YAP1, ZEB1
Column: mmc3.xlsx-Major_Cancers_4GPT-Unnamed_12

Genes (199): ABCB1, ABCC1, ABCG2, AKT1, AKT2, AKT3, ALCAM, ALDH1A1, ALDH1A3, APC, AREG, ARNT, ASCL2, AXIN1, AXIN2, B2M, BAX, BCL2, BCL2L1, BIRC5, BRAF, CA9, CASP3, CASP8, CASP9, CCL2, CCND1, CCR5, CD163, CD1D, CD24, CD274, CD4, CD44, CD47, CD68, CD8A, CDC42, CDH1, CDH3, CDK4, CDKN1A, CDKN1B, CDKN2A, CDKN2B, CDX2, CEACAM1, CEACAM5, CEACAM6, CEACAM7, CLDN1, CLDN3, CLDN4, CSNK1A1, CTLA4, CTNNB1, CXCL12, CXCL8, CXCR4, DCC, DKK1, DNMT1, DNMT3A, DNMT3B, E2F1, E2F2, E2F3, EGFR, EPAS1, EPCAM, ERBB2, ERBB3, EZH2, FAS, FGFR2, FN1, FOXP3, FUT3, FUT6, FZD7, GSK3B, GUCY2C, HDAC1, HDAC2, HDAC3, HIF1A, HLA-A, HLA-B, HLA-C, IGF1R, IGF2, IGFBP3, IKBKB, IL10, IL17A, IL17F, IL1B, IL23A, IL6, IL6R, IRS1, IRS2, ITGB1, JAK1, JAK2, KIT, KRAS, L1CAM, LGR5, LRP5, LRP6, MAPK1, MAPK3, MCL1, MET, MICA, MICB, MKI67, MLH1, MMP2, MMP9, MSH2, MSH6, MSI1, MTOR, MUC1, MUC2, MUC5AC, NANOG, NFKB1, NOS2, NOS3, NR1H4, NRAS, OLFM4, PAK1, PDCD1LG2, PDGFRA, PDGFRB, PIK3CA, PMS2, POU5F1, PPP2CA, PPP2R1A, PROM1, PTEN, PTGS2, RAC1, RB1, RELA, RHOA, RNF43, ROCK1, ROCK2, RPS6KB1, RSPO2, RSPO3, S100A14, S100A2, S100A4, SIRPA, SLC2A1, SLC2A3, SLC5A8, SMAD4, SNAI1, SNAI2, SOCS3, SOX2, STAT1, STAT3, STAT5A, STAT5B, TET1, TET2, TGFB1, TGFB2, TGFB3, TGFBR2, TIAM1, TNF, TNFRSF10B, TNFRSF1A, TNFSF10, TP53, TSC1, TSC2, TWIST1, UGT1A1, ULBP1, ULBP2, ULBP3, VEGFA, VIM, WNT3A, WNT5A, ZEB1, ZEB2, ZNRF3
Column: mmc3.xlsx-Major_Cancers_4GPT-Unnamed_14

Genes (201): ACVR1B, ACVR2A, ACVR2B, ADAM17, ADAMTS5, AKT1, AKT2, AKT3, ALK, ANGPT1, ANGPT2, ANXA2, APC, ARID1A, ARID1B, ARID2, AURKA, AURKB, AXIN1, AXIN2, BAD, BAX, BCL2, BCL2L1, BMPR1A, BMPR2, BRAF, BUB1, BUB1B, CASP3, CASP8, CASP9, CCNB1, CCNB2, CCND1, CCND2, CCND3, CCNE1, CD44, CDC20, CDH1, CDH17, CDH2, CDK4, CDK6, CDKN1A, CDKN2A, CDX2, CEACAM5, COL1A1, COL1A2, COL3A1, COL4A1, COL5A1, COL6A3, CREBBP, CST5, CTNNB1, CTNNBIP1, DCC, DIABLO, E2F1, E2F3, E2F4, EGFR, EP300, EPCAM, ERBB2, ERBB3, ETV1, ETV4, ETV5, FAS, FASLG, FAT4, FBXW7, FGF19, FGF2, FGF7, FGFR1, FGFR2, FGFR3, FGFR4, FLT1, FN1, FOS, FOXM1, GATA4, GATA6, GNAS, HIF1A, IGF1, IGF1R, IGF2, ISLR, ITGAM, ITGB1, ITGB3, JAG1, JAG2, JUN, KDR, KLF4, KMT2A, KMT2C, KMT2D, KRAS, LAMA5, LGR5, LRIG1, LRP1B, MAP2K1, MAP2K4, MAPK1, MAPK3, MDM2, MDM4, MLH1, MLH3, MMP13, MMP2, MMP7, MMP9, MSH2, MSH6, MTOR, MUC1, MUC2, MUC4, MUC5AC, MUC6, MYC, NF1, NFATC1, NFATC2, NFATC3, NFKB1, NOTCH1, NOTCH2, NRAS, OLFM4, PDGFRA, PDGFRB, PIK3CA, PIK3R1, PITX2, PLAT, PLAU, PLK1, PMS2, POLE, PRKCA, PRKCB, PRKCD, PTEN, PTPRJ, RASGRF2, RB1, REG4, RELA, RHOA, RICTOR, ROCK1, ROCK2, RPTOR, S100A4, S100P, SERPINE1, SFRP1, SFRP2, SFRP4, SFRP5, SMAD2, SMAD3, SMAD4, SMARCA4, SMURF1, SMURF2, SNAI1, SNAI2, SOX2, SOX9, STAT3, STAT5A, STAT5B, TCF7L2, TERT, TGFBR2, TIMP1, TIMP2, TNC, TOP2A, TP53, TWIST1, TWIST2, VEGFA, VEGFC, VIM, XIAP, ZEB1, ZEB2
Column: mmc3.xlsx-Major_Cancers_4GPT-Unnamed_15

Genes (176): ABCC8, ABL1, ABL2, ACKR3, AKT1, AKT2, AKT3, ALDH1A3, AMPD2, APC, ATRX, AURKA, AURKB, AXL, BCAN, BCL2, BCL2L1, BCL2L12, BCR, BMP4, BRAF, BRCA1, BUB1, CASP8, CBL, CCN1, CCND1, CCND2, CCNE1, CD44, CDK1, CDK2, CDK4, CDK6, CDK8, CDKN1A, CDKN2A, CDKN2B, CENPE, CHEK1, CIC, CSF1R, CSNK2A1, CTNNB1, CXCR3, CXCR4, CXCR5, DAXX, DCX, DLL3, DYRK2, E2F3, EGFR, EMX2, ERBB2, FAS, FASLG, FGF2, FGFR1, FKBP15, FLT3, FOXG1, FOXL2, FOXO3, FYN, GABRA6, GADD45A, GFAP, GLI1, GPC3, GSC, H2AX, H3-3A, H3C2, H4C1, HCN2, HGF, HOXA9, IDH1, IDH2, IL13RA2, IL4R, IRS2, ITGA6, JAK1, JAK2, JUN, KRAS, L1CAM, LAMA2, LATS1, LEF1, MAPK1, MCM2, MDM2, MEF2C, MEIS1, MELK, MET, MGMT, MLLT10, MMP2, MMP9, MSH6, MST1R, MTAP, MTOR, MXI1, MYC, MYCN, NANOG, NAP1L1, NF1, NFKBIA, NKX2-1, NOTCH1, NTRK2, OLIG2, P2RY12, PAK1, PAX6, PCNA, PDGFA, PDGFB, PDGFD, PDGFRA, PDPK1, PECAM1, PIK3CA, PIK3CB, PIK3R1, PLK1, POLR2A, POU5F1, PPP2R2B, PRKDC, PTCH1, PTEN, PTPN11, RAC1, RAD17, RAD51, RB1, RELA, RIPK2, RPS6KB1, RPTOR, S100B, SETDB1, SHH, SMARCB1, SMARCE1, SMO, SOCS3, SOX2, SOX9, SPOP, SPP1, SREBF2, ST8SIA1, STAT3, SYK, TERT, TGFB1, TIMP1, TLR3, TNF, TOP2A, TP53, TPM3, TPR, VEGFA, WNT2, XIAP, YAP1, ZEB1
Column: mmc3.xlsx-Major_Cancers_4GPT-Unnamed_16

Genes (200): ADAM12, ADAM17, ALDOA, ANGPT2, APC, ARID1A, ARID1B, ARID2, ATM, ATR, ATRX, AURKA, AURKB, BAX, BCL2, BCL2L1, BRAF, BRCA1, BRCA2, CA9, CASP3, CASP8, CCL2, CCL3, CCL5, CCNA2, CCNB1, CCNB2, CCND1, CCND2, CCND3, CCNE1, CD163, CD274, CD44, CD68, CDC20, CDC25A, CDH1, CDH2, CDK1, CDK2, CDK4, CDK6, CDKN2A, CDKN2B, CHD7, CHD8, CHI3L1, COL1A1, COL4A1, CSF1, CSF1R, CSF2, CSPG4, CTLA4, CTNNB1, CXCL12, CXCL8, CXCR4, DICER1, DLL1, DNMT3A, DNMT3B, DUSP1, DUSP6, EGFR, ENO1, EZH2, FAS, FBXW7, FGF1, FGF2, FGFR1, FGFR2, FGFR3, FGFR4, FN1, FZD7, GFAP, GJA1, GPC1, GPC3, GPD1, GPX1, GRB2, HAVCR2, HDAC2, HDAC3, HES1, HIF1A, HK2, HLA-A, HLA-B, HLA-C, HLA-DRA, HLA-DRB1, HRAS, ICAM1, IDH1, IL10, IL15, IL1B, IL6, ITGA5, ITGB1, ITGB3, JAK2, KDM6A, KEAP1, KLF4, KMT2A, KRAS, LAG3, LAMC1, LDHA, LGALS3, MAP2K1, MAP2K2, MAPK1, MAPK3, MDM2, MDM4, MET, MGMT, MKI67, MLH1, MMP1, MMP14, MMP2, MMP3, MMP9, MSH2, MSH6, MYC, MYCN, NANOG, NES, NF1, NFE2L2, NFKB1, NOTCH1, NOTCH2, NRAS, NTRK2, NTRK3, OLIG2, PARP1, PARP2, PDCD1, PDGFA, PDGFB, PDGFC, PDGFRA, PGK1, PIK3CA, PIK3R1, PLK1, POU5F1, PROM1, PTEN, RAD51, RB1, RELA, SLC16A3, SLC2A1, SLC2A3, SLC3A2, SLC7A11, SLC7A5, SMARCA2, SMARCA4, SMARCB1, SOCS3, SOD2, SOS1, SOX10, SOX2, SOX9, SPARC, SPARCL1, SPP1, STAT3, STAT5A, STAT5B, TERT, TGFB1, TGFB2, TIGIT, TIMP1, TIMP2, TNF, TOP2A, TP53, TPI1, VCAM1, VEGFA, VIM, WNT5A, WNT7A
Column: mmc3.xlsx-Major_Cancers_4GPT-Unnamed_18

Genes (197): ACACA, ACLY, AKT1, APC, APOE, ATRX, AURKA, AURKB, AXIN1, BAG3, BCL2, BCL2L1, BIRC5, BMI1, BMP2, BMP4, BMP7, BRAF, BUB1, BUB1B, CA9, CAV1, CCL2, CCL5, CCNA2, CCNB1, CCND1, CCND2, CCND3, CCNE1, CD44, CDC20, CDH1, CDH2, CDK1, CDK2, CDK4, CDKN2A, CIC, CLU, COL1A1, COL3A1, COL6A3, CTNNB1, CXCL12, CXCL8, CXCR4, DLL1, DLL3, DNMT1, DNMT3A, DNMT3B, DVL2, E2F1, E2F2, E2F3, EED, EGF, EGFR, ERBB2, ETV6, EZH2, FASN, FN1, FOS, FOXM1, FOXP1, FOXP2, FUBP1, FZD6, FZD7, GFAP, GINS1, HDAC1, HDAC2, HDAC3, HIF1A, HK2, HRAS, HSP90AA1, HSP90AB1, ICAM1, IDH1, IDH2, IGF1R, IGF2, IL6, IRS1, ITGA5, ITGA6, ITGB1, ITGB3, JAG1, JAG2, JARID2, JUN, KIF11, KLF4, KMT2A, KMT2D, KRAS, LAMA4, LAMC1, LDHA, LEF1, LEFTY1, LEFTY2, LIF, LRP6, MAD2L1, MAPK1, MAPK14, MAPK8, MAPK9, MCM2, MCM3, MCM4, MCM5, MCM6, MCM7, MDM2, MET, MKI67, MMP14, MMP2, MMP3, MMP8, MMP9, MYC, NANOG, NES, NF1, NFKB1, NODAL, NOTCH1, NOTCH2, NOTCH3, NRAS, OLIG1, OLIG2, ONECUT2, PARP1, PCNA, PDGFRA, PDGFRB, PDK1, PIK3CA, PLAU, PLK1, PROM1, PTEN, PTK2, RB1, ROR2, RRM2, RUNX1, RUNX2, RUNX3, S100A4, S100B, SALL4, SCD, SERPINE1, SETD2, SLC2A1, SMAD2, SMAD3, SMAD4, SNAI1, SNAI2, SOX11, SOX2, SOX4, SOX9, STAT1, STAT3, STAT5A, STAT5B, SUZ12, TERT, TGFBR1, TGFBR2, TIMP1, TIMP2, TIMP3, TOP2A, TP53, TWIST1, TYMS, UBE2C, VCAM1, VEGFA, VIM, WNT3A, WNT5A, ZEB1, ZEB2
Column: mmc3.xlsx-Major_Cancers_4GPT-Unnamed_19

Genes (199): ABL1, ABL2, AKT1, ALK, ANGPT1, ANGPT2, ANKRD11, APC, ARID1A, ARID1B, ASXL1, ATM, AURKA, AURKB, AXL, BAP1, BCL10, BCL11A, BCL2, BCL2L11, BCL6, BIRC3, BIRC5, BRAF, BRCA1, BRCA2, BTK, CARD11, CASP8, CBL, CCND1, CCNE1, CD274, CD44, CD79A, CDH1, CDK4, CDK6, CDKN2A, CHEK2, CIC, CIITA, CREBBP, CTCF, CTNNB1, CXCL8, CXCR4, CYLD, DDR2, DLX2, DNMT3A, DUSP22, E2F1, EGFR, EIF1AX, EP300, ERBB2, ERBB3, ERBB4, EXT1, EZH2, FAT1, FBXW7, FGF3, FGF4, FGFR1, FGFR2, FGFR3, FLT1, FLT3, FLT4, FOXO1, FOXO3, FOXP1, FUBP1, GATA3, GFAP, GH1, GLI1, GNA11, GNAQ, GNAS, HDAC2, HIF1A, HMGA1, HMGA2, HMGB1, HRAS, IDH1, IDH2, IKBKE, IKZF1, IL1B, IL6, IRF4, IRF8, JAK2, KDM6A, KDR, KEAP1, KIT, KMT2A, KMT2D, KRAS, LATS1, MALT1, MAPK1, MAPK8, MCL1, MDM2, MET, MITF, MLH1, MMP9, MSH2, MSH6, MTOR, MYC, MYD88, NBN, NCOA4, NF1, NFKBIA, NODAL, NOTCH1, NOTCH2, NPM1, NRAS, NSD2, NSD3, NTRK1, PAK1, PAX5, PAX8, PCNA, PDCD1, PDGFRA, PDGFRB, PIAS4, PIK3CA, PLAG1, PMS2, PPARG, PRDM1, PRKDC, PTEN, PTGS2, PTPRD, RAD50, RAD51, RB1, RELA, RET, RNF213, RNF43, ROS1, RUNX1, RUNX1T1, SEC61G, SETBP1, SETD2, SF3B1, SMAD4, SMO, SNAI1, SNAI2, SOCS1, SOCS3, SOX2, SPEN, SPOP, SPTAN1, STAG2, STAT1, STAT3, STAT5B, TBL1XR1, TERT, TET2, TGFB1, TGFB2, TGFB3, TGFBR2, TNF, TNFAIP3, TOP2A, TP53, TP63, TRIM24, TWIST1, U2AF1, VEGFA, VHL, WT1, WWTR1, XIAP, ZEB1, ZEB2, ZRSR2
Column: mmc3.xlsx-Major_Cancers_4GPT-Unnamed_20

Genes (198): ABCB1, ABCG2, AHRR, AKT1, AKT2, AKT3, ALDH1A1, ANGPT2, APAF1, APC, ARID1A, AXIN1, BAX, BCL2, BCL2L1, BIRC5, CA9, CASP3, CASP7, CASP8, CASP9, CAV1, CCL2, CCL20, CCL5, CCND1, CCND2, CCND3, CCNE1, CCNE2, CCR5, CCR7, CD163, CD24, CD274, CD3E, CD4, CD44, CD47, CD68, CD8A, CDH1, CDH2, CDK2, CDK4, CDK6, CDKN1A, CDKN1B, CDKN2A, COL1A1, COL3A1, COL4A1, CTLA4, CTNNB1, CXCL1, CXCL10, CXCL2, CXCL8, CXCL9, CXCR2, CXCR4, CYP1A1, CYP1B1, DLL1, DLL4, DNMT1, DVL2, E2F1, EGFL7, EGFR, EIF4EBP1, EPCAM, EPHA2, ERBB2, ERBB3, EZH2, FAT1, FGF2, FGF7, FGFR1, FGFR2, FGFR3, FLT1, FN1, FOXM1, FOXP3, GPX4, GSTP1, HAVCR2, HDAC1, HDAC2, HIF1A, HK2, HLA-A, HLA-B, HLA-C, HRAS, ICAM1, IGF1, IGF1R, IGFBP3, IKBKB, IKBKG, IL1B, IL6, JAG1, JAG2, JAK1, JAK2, KDM6A, KDR, KMT2D, KRT14, KRT19, KRT5, LAG3, LAMA4, LDHA, LGR5, LPAR1, MAP3K5, MAPK1, MAPK14, MAPK3, MDM2, MET, MMP1, MMP2, MMP9, MTHFR, MTOR, MUC1, MYC, NANOG, NES, NFKB1, NFKB2, NOTCH1, NOTCH2, NRP1, PDCD1, PDGFA, PDGFB, PDGFRA, PDGFRB, PECAM1, PIK3CA, PLAU, POU5F1, PROM1, PTEN, RB1, RELA, RPS6, S1PR1, SERPINE1, SETD2, SIRPA, SIRT1, SIRT2, SLC2A1, SLC7A11, SLCO2A1, SMARCA4, SMARCB1, SNAI1, SNAI2, SOCS3, SOX2, SOX4, SOX9, SPARC, SPP1, STAT1, STAT3, STAT5A, STAT5B, TEK, TET1, TET2, TET3, TGFB1, TGFB2, TGFB3, THBS1, TNC, TNF, TP53, TP63, TWIST1, VCAM1, VEGFA, VIM, WNT3A, WNT5A, XIAP, ZEB1, ZEB2
Column: mmc3.xlsx-Major_Cancers_4GPT-Unnamed_22

Genes (200): AKT1, AKT2, AKT3, ALDH1A1, ALK, AR, ARID1A, ARID2, ATM, ATR, AURKA, AURKB, BAX, BCL2, BIRC2, BIRC3, BMI1, BRAF, BRCA1, BRCA2, CASP8, CAT, CCL2, CCN1, CCND1, CCND2, CCND3, CCNE1, CCR7, CD274, CD4, CD44, CD47, CD80, CD86, CD8A, CD8B, CDH1, CDH2, CDK2, CDK4, CDK6, CDKN1A, CDKN1B, CDKN1C, CDKN2A, CDKN2B, CHEK2, CTLA4, CTNNB1, CXCL10, CXCL12, CXCL8, CXCR4, CYP1A1, CYP1B1, DKK1, E2F1, E2F2, E2F3, E2F4, EED, EGFR, EPCAM, ERBB2, ERBB3, ERBB4, ESR1, ESR2, EZH2, FANCD2, FANCI, FAT1, FGFR1, FGFR2, FGFR3, FGFR4, FLT1, FLT4, FN1, FOS, FOXP3, FYN, GAB1, GNAS, GPX1, GRB2, GSTP1, GZMB, HIF1A, HOXA9, HOXB7, HRAS, ICAM1, IDH1, IDH2, IDO1, IFNG, IGF1R, IL10, IL6, ITGAV, ITGB1, ITGB3, JUN, KDR, KIT, KMT2D, KRAS, LAG3, LYN, MAP2K1, MAP2K2, MAPK1, MAPK14, MAPK3, MAPK8, MCL1, MDM2, MDM4, MET, MMP1, MMP13, MMP2, MMP3, MMP7, MMP9, MTOR, MYC, NEK2, NF1, NFKB1, NFKB2, NOTCH1, NQO1, NRAS, PDCD1, PDGFA, PDGFB, PDGFRA, PDGFRB, PGR, PIK3CA, PLAU, PLK1, PLK4, PRF1, PRKCA, PRKCB, PRKCG, PTEN, RAD51, RAD52, RAF1, RB1, RELA, RELB, RET, RICTOR, ROS1, RPTOR, SERPINE1, SHC1, SIGLEC15, SMAD4, SMARCA2, SMARCA4, SMARCB1, SMARCD1, SMARCE1, SNAI1, SNAI2, SOD2, SOS1, SPP1, SRC, STAT3, STAT5A, STAT5B, STK11, SUZ12, SYK, TERT, TIGIT, TIMP1, TIMP2, TNF, TP53, TWIST1, VCAM1, VEGFA, VEGFB, VEGFC, VEGFD, VHL, VIM, WNT3A, WNT5A, ZEB1, ZEB2
Column: mmc3.xlsx-Major_Cancers_4GPT-Unnamed_23

Paper: PMC12461658 (part 3 of 4)
